Source: Rummagene, which extracts columns of genes from supplementary tables. Genes are given as human symbols even where the study used another organism, and not in the table's order.

Genes (12): CIMIP1, TAB3, CBLL2, SNX31, FGF14, LDLRAP1, HAVCR1, CACNA1C, FAM156A, SGCZ, DHRS2, ZNF275
Column: v1.xml-TABLE_II-Gene

Genes (8): DNM3, RUNDC3B, ANKIB1, MEIS2, UGDH, ZNF699, HDAC9, KCNH7
Column: v1.xml-TABLE_IV-Gene

Paper: PMC3646656
